Paper: PMC13184275
Source: Rummagene, which extracts columns of genes from supplementary tables. Genes are given as human symbols even where the study used another organism, and not in the table's order.

Column: 41467_2026_71207_MOESM3_ESM.xls-EZH2-affected_sites-Gene_Name
Genes (394): ABL1 ACBD7 ACOT2 ACVR2B ADSL AGAP4 AKAP9 AMD1 AMHR2 ANKLE2 AP3S2 AP5B1 AQP12A ARHGAP33 ARHGDIA ARMC5 ASPH ATAD3B ATG14 ATMIN ATP5MC1 ATR ATXN1L AZGP1 BCAP29 BDH1 BLTP1 C19orf53 C20orf144 C2CD2 C9orf152 CABLES1 CABLES2 CALHM2 CAPS CARD14 CBS CBX4 CCDC149 CCDC17 CCDC179 CCDC188 CCDC196 CD160 CDK13 CDK7 CDK9 CDPF1 CEACAM19 CEBPZOS CENATAC CEND1 CHCHD1 CHERP CHML CHMP6 CHRAC1 CHUK CIMAP1A CLCC1 CLDN4 CNFN COL2A1 COL9A3 COMTD1 COQ2 CORT COX18 CPLANE1 CPNE7 CRTAP CTSB CWH43 CYB561A3 CYB5D2 CYCS DCAF16 DDX19A DDX56 DGCR8 DHFR2 DLL3 DLX1 DNA2 DNAAF2 DNAJC22 DNAJC24 DRC9 DSN1 DUSP14 DUSP21 ECH1 EDEM3 EEF1AKMT1 EEF1D ELAVL1 ELOB EMP2 ENDOG ENO4 EPRS1 ERVH48-1 EXTL3 F11R FADS2 FAM110B FAM117B FAM151B FAM171A2 FAM177A1 FAM53B FANCC FBF1 FBXL19 FBXO33 FCF1 FGFR1OP2 FGFRL1 FITM2 FKBP11 FKBP14 FMR1NB GALNT11 GATD1 GDF15 GFI1 GGA1 GGT1 GINS1 GINS4 GLI4 GM2A GMPS GNB2 GNL3L GNPNAT1 GP6 GPN2 GPR135 GPR25 GPR83 GPR88 GTPBP2 GTPBP3 GTPBP6 GUK1 H2AZ2 H2BC11 HERC2 HINT1 HLA-F HNRNPF HSD17B1 HSDL2 ICAM2 IFNAR1 IFT70A IL17RB IMPG1 INTS8 IP6K2 IQCK IRAK1BP1 IRX5 ITPRIPL2 IVD JARID2 KAT8 KCNJ14 KIAA1586 KLHL9 KMT2B KRABD2 KRR1 KXD1 KYAT3 LATS1 LRRC66 LRRD1 LY6G5B LYRM7 MAPK13 MAPKBP1 MARCKSL1 MAT2A MBD3 MCM2 MCM7 MDM2 MDM4 MED21 MED26 MEMO1 METTL2B MFN1 MICAL3 MMACHC MPP2 MPV17L MRPL30 MRPL42 MRPS25 MRTO4 MTF1 MYO18B N4BP2L1 NACA NAIP NBPF15 NCOA3 NDUFA11 NDUFAF1 NDUFB1 NDUFV3 NECTIN1 NEU1 NFKBIZ NIT2 NKX3-1 NMNAT1 NPLOC4 NR1D1 NSUN4 NUTM2A ODAD3 OSBPL11 OTX1 PABPC1 PANK2 PARP15 PCNP PDF PDP2 PDZRN3 PEX26 PEX39 PGD PHOX2A PITPNA PLEKHF2 PLEKHG5 PLK4 POLR1E POLR2D PPIA PRR3 PSMA8 PSMB2 PSMD12 PSMG1 PSPH RAB2B RAB4A RABEP1 RBBP9 RBM3 RBM4B RBX1 RCC1 RCHY1 RCN3 RDH10 RECQL RGL4 RHBDD3 RHOF RILPL1 RNASEH1 RNF135 RNF183 RNF213 ROBO3 RPL27A RPL31 RPL36 RPL37A RPLP1 RPS19 RPS6 RRP36 RSPH10B2 RUNDC1 SAA1 SANBR SATL1 SBF1 SBK1 SCO1 SDHAF4 SEC61A2 SERBP1 SF1 SFN SGSM3 SH2D1A SKA1 SLC25A10 SLC25A45 SLC25A51 SLC25A6 SLC35A3 SLC35E3 SLC5A11 SLC71A1 SLX9 SMG8 SNAPC3 SPAG9 SPMIP10 SRP9 SSR1 SSR3 STAG2 STEEP1 STH SUN2 SWSAP1 SYNC SYTL1 TBK1 TCTN2 TECPR2 TEF TEKTIP1 TFAP2E TFDP2 THEM5 TIAL1 TLCD2 TLCD3A TLK1 TLK2 TMEM107 TMEM192 TMEM201 TMEM209 TMEM69 TMEM87B TMT1A TNFRSF10D TOR3A TRIM65 TRIP11 TRNAU1AP TRPV1 TRUB2 TSPAN14 TTC9C TUBA1B TULP3 TWF1 TXLNG TXN2 UBN1 UGGT1 VHL VOPP1 WBP1L WBP4 WNT8B XIAP XPA YIPF2 YIPF4 YTHDF2 ZAR1L ZBTB47 ZFP28 ZFP62 ZMYM1 ZNF101 ZNF121 ZNF268 ZNF276 ZNF3 ZNF419 ZNF43 ZNF431 ZNF432 ZNF440 ZNF518A ZNF543 ZNF558 ZNF587 ZNF614 ZNF641 ZNF701 ZNF708 ZNF714 ZNF765 ZNF789 ZNF83 ZNF880 ZNF92

Column: 41467_2026_71207_MOESM3_ESM.xls-ADAR2-affected_sites-Gene
Genes (376): AASS ABL1 ACBD7 ACOT2 ACRV1 ADAT1 AFDN AGMAT AJUBA AKAP9 AMHR2 ANAPC7 ANGPTL1 ANKLE2 ANO10 AP1S3 AP3S2 APC2 AQP12A ARHGAP33 ARL13A ARL17B ARMC5 ARRDC1 ATMIN ATRX ATXN1L AZGP1 BCS1L BTG3 C16orf86 C19orf53 C20orf144 C22orf31 C2CD2 C6orf62 CCNG1 CD160 CDC14A CDK7 CDPF1 CEBPZOS CENATAC CFAP36 CHCHD1 CHD1 CHERP CHML CIMAP1A CKB CLCC1 CLDN4 CLSTN1 COPS3 CORT COX16 COX18 CPLANE1 CTSK CYCS CYP2R1 DCAF16 DEAF1 DGCR8 DICER1 DLL3 DNAJC22 DNAJC24 DNM1L DNPH1 DOK4 DOP1B DPP4 DTD2 DUSP14 EDEM3 EEF1D EFNB2 EID2B ELP6 EPRS1 ERVH48-1 EXTL3 F11R FAM117B FAM131A FAM177A1 FAM53B FBF1 FBXW11 FCF1 FGFR1OP2 FKBP11 FKBP14 FMR1NB FNIP2 GALNT11 GALNT3 GALR3 GASK1B GATD1 GDF15 GDPD1 GGT1 GINS3 GINS4 GMPS GNB2 GNL3L GP6 GPATCH11 GPHB5 GPR135 GPR157 GRHL3 GRIP2 GTF2E2 GTPBP2 GTPBP6 H2AC15 H2AZ2 H2BC11 HAPSTR1 HAX1 HGSNAT HINT1 HMGXB3 HSBP1L1 HSD17B1 ICAM2 ICMT IFNAR1 IGFBP2 IL34 INIP INKA2 INPP5F IQCK ISY1 IVD JARID2 JUND KAT8 KCNJ11 KLF15 KLK15 KMT2B L3MBTL4 LATS1 LONP2 LRRC10B LRRC57 LRRD1 LTBP1 LYRM7 MAP3K13 MAPK13 MAVS MAX MBD3 MCM2 MCUR1 MDM2 MDM4 MED18 MED21 MEF2B METTL2A MEX3D MFN1 MFSD2B MORF4L1 MPDZ MPHOSPH8 MPV17L MRPL30 MRPS16 MRPS25 MTF1 NACA NCOA3 NDUFB1 NFKBIZ NIF3L1 NMNAT1 NPDC1 NSUN4 NUDT4 NUTM2A NXPE3 ODAD3 OPA3 ORAI2 ORMDL2 OSBPL11 PAIP1 PAK2 PANK2 PCBD2 PCCB PDGFB PDK1 PDP2 PDZRN3 PEX39 PFDN5 PHACTR1 PIGB PLEKHA7 PLEKHF2 PLEKHG5 PLEKHO2 PLK2 PLK4 POLR1E POLR2D POLR2E POLR3D POMT1 PPARA PPIA PPM1K PPP1R15B PPP2R1B PRKAR1B PRPF3 PRR3 PRRG4 PSMA8 PSMB2 PSMD12 PSMG1 PSPH RAB2B RAB4A RABEP1 RBBP9 RBM4B RBM8A RBP7 RBX1 RCC1 RCHY1 RCN3 RDH10 RECQL RHBDD3 RHOF RNASEH1 RNF167 RNF169 RNF183 RPL27 RPL30 RPL37A RPRD1B RPS27L RPS6 RPS9 RTL6 S100A13 SANBR SATL1 SBF1 SCRN1 SDS SERBP1 SFN SGSM3 SLC25A10 SLC25A45 SLC35A3 SLC35E3 SLC51A SLC5A11 SLC67A2 SLC71A1 SMG8 SMIM19 SMIM24 SNF8 SNRPB SOS2 SOWAHB SPC24 SPMIP10 SPRYD7 SPSB1 SRP14 SRP19 SRP72 SRP9 SRRM5 SSR3 STAG2 STEEP1 SUN2 SYNC SYTL1 TAF13 TAGLN2 TBK1 TBP TBX3 TEF TEKTIP1 TESMIN TFAP2E TFDP2 TGOLN2 TIAL1 TLDC2 TLK1 TMBIM6 TMED6 TMEM107 TMEM121B TMEM192 TMEM201 TMEM230 TMEM242 TMEM69 TMEM87B TMT1A TNFRSF10D TOR3A TP53AIP1 TP53I11 TRAF4 TRIM56 TRIM65 TRIOBP TRNAU1AP TRPV1 TRUB2 TTC21A TTC6 TXLNG TXN2 UBAC1 UBE3B UBN1 UGGT1 UPK3BL1 USP22 VHL VOPP1 VSIG10 XPA XXYLT1 YIPF2 YIPF4 ZAR1L ZBTB47 ZFAND5 ZFP62 ZG16B ZNF101 ZNF14 ZNF205 ZNF268 ZNF318 ZNF320 ZNF337 ZNF397 ZNF419 ZNF431 ZNF440 ZNF461 ZNF552 ZNF623 ZNF639 ZNF703 ZNF708 ZNF714 ZRANB3
